Paper: PMC4496796
Source: Rummagene, which extracts columns of genes from supplementary tables. Genes are given as human symbols even where the study used another organism, and not in the table's order.

Column: srep12065-s1.pdf-7-Gene; srep12065.pdf-0-Unnamed_0
Caption: Supplementary Information
Genes (10): ADGRV1, CTNNA3, EGFR, HBB, PPP4R3B, PTPRD, SLC9A6, TTC28, TTLL7, ZGRF1

Column: srep12065-s1.pdf-8-Unnamed_0; srep12065.pdf-1-Unnamed_0
Caption: Supplementary Information
Genes (11): ATXN10, CCDC178, CDC7, CIMIP6, CNTNAP2, EHF, HBB, HHAT, NTRK2, RNF216, TPRG1
